Paper: PMC6023773
Gene lists read by software from the paper's tables and supplementary files (Rummagene). Names were converted to human gene symbols, whatever the organism studied; row order is not kept.

Column: v1.xml-Table_1-Gene_Symbol
Genes (18): GALNT10 CCL4L1 SLPI CNFN PET100 LGALS3 LCE3E ANXA1 SRRM5 FAM25A MUC21 SOX4 KRT4 FAM25C OR1L3 S100A12 CRCT1 SPRR1A

Column: v1.xml-Table_2-Unnamed_1
Genes (7): GALNT10 SLPI FAM25A SPRR1A SOX4 CRCT1 LGALS3

Column: v1.xml-Table_3-Gene_symbol
Genes (5): FAM25A SPRR1A SOX4 LGALS3 CRCT1
